Source: Rummagene, which extracts columns of genes from supplementary tables. Genes are given as human symbols even where the study used another organism, and not in the table's order.

Genes (382): A4GALT AARSD1 ABCC5 ABCF3 ACAP3 ACBD4 ACLY ACO2 ACOT7 ACTRT2 ADAM11 ADIPOQ ADSL AGMAT AGRN AHSG AJAP1 ALG3 ANKRD65 AOC2 AOC3 AP2M1 APOBEC3H ARF4 ARFGAP3 ARHGAP27 ARHGEF16 ARL4D ASB16 ATAD3A ATF4 ATP11B ATP6V0A1 ATXN10 ATXN7L3 AURKAIP1 B3GALT6 B3GNT5 BECN1 BPNT2 BRCA1 C1QL1 C1QTNF12 CA8 CACNA1I CAMK2N2 CASP9 CAVIN1 CBX6 CBX7 CBY1 CCDC134 CCDC27 CCDC43 CCNL2 CCR10 CD300LG CDC27 CDK11B CELA2A CENPM CEP104 CFAP74 CFAP97D1 CHADL CHCHD7 CHD5 CHRD CLCN2 CNP CNTD1 CNTNAP1 COA3 COASY CPTP CRHR1 CRYGS CSDC2 CTRC CYB5R3 CYP7A1 DBF4B DCAKD DCUN1D1 DESI1 DFFB DGKG DHX58 DHX8 DMC1 DNAAF19 DNAJB11 DNAJB7 DNAJC11 DNAJC16 DNAJC7 DNAL4 DUSP3 DVL1 DVL3 ECE2 EFCAB6 EFHD2 EFTUD2 EHHADH EIF2B5 EIF4A2 EIF4G1 ENTHD1 EP300 EPHB3 ESPN ETV4 ETV5 EZH1 FAAP20 FAM110B FAM131A FAM171A2 FAM187A FAM227A FBLIM1 FBLN1 FETUB FHAD1 FMNL1 FNDC10 FZD2 G6PC1 G6PC3 GABRD GFAP GHDC GJC1 GNB1 GOSR2 GPATCH8 GPR153 GRAP2 GRN GTPBP1 HCRT HDAC5 HES2 HES3 HES4 HES5 HEXIM1 HEXIM2 HIGD1B HRG HROB HSD17B1 HSPB9 HTR3C ICMT IFI35 IGF2BP2 INTS11 ISG15 ITGA2B ITGB3 KANSL1 KAT2A KCNAB2 KCNH4 KIAA0930 KIF18B KLHL17 KLHL21 KLHL24 KLHL6 KNG1 L3MBTL2 LAMP3 LIPH LRRC47 LSM12 LYN LYPLA1 LYZL6 MAGEF1 MAP3K13 MAP3K14 MAP6D1 MAPT MCAT MCCC1 MCF2L2 MCHR1 MEGF6 MEI1 MEIOC MEOX1 MGAT3 MIB2 MIEF1 MLX MMEL1 MORN1 MOS MPP2 MPP3 MPPED1 MRPL15 MRPL20 MRTFA MXRA8 MYL4 NADK NAGA NAGLU NAGS NBR1 NDUFA6 NFAM1 NKIRAS2 NMT1 NOC2L NOL9 NPHP4 NPTXR NSF NSMAF NUP50 ODAD4 PACSIN2 PANK4 PARL PARVB PARVG PDGFB PENK PERM1 PEX10 PHETA2 PHF13 PHF21B PHF5A PLAG1 PLCD3 PLCH2 PLEKHG5 PLEKHH3 PLEKHM1 PLEKHM2 PMM1 POLDIP3 POLR2H POLR3H PPY PRDM16 PRKCZ PRR5 PRXL2B PSMC3IP PSMD2 PSME3 PUSL1 PYY RAB2A RAB5C RAMP2 RANGAP1 RBX1 RDM1 RER1 RETREG3 RFC4 RGS20 RIBC2 RND2 RNF207 RNF223 RP1 RPL22 RPL27 RPL3 RPRML RPS19BP1 RPS20 RTL6 RUNDC1 RUNDC3A SACK1F SAMD11 SAMM50 SCNN1D SCUBE1 SDCBP SDF4 SDR16C5 SENP2 SEPTIN3 SERHL2 SGSM3 SHISA8 SHISAL1 SIRAL2 SKI SLC25A17 SLC25A34 SLC25A39 SLC35E2B SLC4A1 SMC1B SMDT1 SMIM1 SNU13 SOST SOX17 SPEN SPPL2C SREBF2 SSU72 ST13 STAT3 STAT5A STAT5B SULT4A1 SUN2 SYNGR1 TAB1 TAS1R1 TAS1R3 TBCCD1 TCEA1 TCF20 TEF TGS1 THAP3 THPO TMEM101 TMEM106A TMEM240 TMEM278 TMEM41A TMEM52 TMEM68 TMEM82 TMUB2 TNFRSF13C TNFRSF18 TNFRSF25 TNFRSF4 TNRC6B TOB2 TOMM22 TOX TP73 TPRG1L TRA2B TSPO TTC34 TTLL1 TTLL10 TTLL12 TUBG1 TUBG2 UBE2J2 UBTF UBXN2B UPK3A VAT1 VPS25 VPS8 VWA1 VWA5B2 WBP2NL WNK4 WNT3 WNT7B WNT9B WRAP73 XKR4 XPNPEP3 XRCC6 YEATS2 ZBTB17 ZBTB48 ZC3H7B ZNF385C
Column: 12864_2022_8384_MOESM7_ESM.xlsx-Genes_identified-Unnamed_11
Caption: and molecular functions, as detailed in Additional file 5: Tables S1 and Additional file **7**  Additional file 7: Table S3. Genes found in Gyr’s runs of homozygosity islands and the processes that are involved

Genes (9): BCHE CDH2 CDH9 CSMD3 DEPDC1 PLPP3 RPE65 SI SLITRK3
Column: 12864_2022_8384_MOESM12_ESM.xlsx-Genes_identified-Unnamed_11
Caption: Table S5, Additional file 10: Table S6, Additional file 11: Table S7, Additional file **12**  Additional file 12: Table S8. Genes found in Hereford’s heterozygous-enriched regions and the processes that are involved

Genes (549): A4GALT AADACL3 AARSD1 ABCC5 ABCF3 ACAP3 ACBD4 ACO2 ACOT7 ACTRT2 ADA2 ADAM11 ADIPOQ ADIPOR2 ADSL AGMAT AGRN AHSG AJAP1 ALDH1B1 ALG3 ANKRD45 ANKRD54 ANKRD65 ANP32B AOC2 AOC3 AP2M1 APOBEC3H ARF4 ARFGAP3 ARHGAP27 ARHGEF16 ARHGEF39 ARL4D ASB16 ASTN1 ATAD3A ATF4 ATOSB ATP11B ATP6V0A1 ATP6V1E1 ATXN10 ATXN7L3 AURKAIP1 B3GALT6 B3GNT5 B4GALNT3 BAIAP2L2 BCL2L13 BCL6 BECN1 BID BRCA1 C1QL1 C1QTNF12 CA6 CA9 CACNA1C CACNA1I CACNA2D4 CACYBP CAMK2N2 CAMTA1 CASP9 CAVIN1 CBX6 CBX7 CBY1 CCDC107 CCDC134 CCDC180 CCDC27 CCDC43 CCDC77 CCIN CCND2 CCNL2 CCR10 CD300LG CD72 CDC27 CDC42EP1 CDK11B CDPF1 CECR2 CELA2A CELSR1 CENPL CENPM CEP104 CERK CFAP74 CFAP97D1 CHADL CHD5 CHRD CIMIP2B CLCN2 CLTA CNP CNTD1 CNTNAP1 COA3 COASY COP1 CORO2A CPTP CRACR2A CREB3 CRHR1 CRYGS CSDC2 CSNK1E CTRC CYB5R3 DARS2 DBF4B DCAF10 DCAKD DCP1B DCUN1D1 DDX17 DESI1 DFFB DGKG DHX58 DHX8 DMC1 DNAAF19 DNAJB11 DNAJB5 DNAJB7 DNAJC11 DNAJC16 DNAJC7 DNAL4 DUSP3 DVL1 DVL3 ECE2 EFCAB6 EFHD2 EFTUD2 EHHADH EIF2B5 EIF3L EIF4A2 EIF4G1 ENO1 ENTHD1 EP300 EPHB3 ERC1 ERRFI1 ESPN ETV4 ETV5 EXOSC3 EZH1 FAAP20 FAM131A FAM171A2 FAM187A FAM221B FAM227A FANCG FBLIM1 FBLN1 FBXL14 FBXO10 FETUB FGF23 FGF6 FHAD1 FKBP4 FMNL1 FNDC10 FOXE1 FOXM1 FRMPD1 FZD2 G6PC1 G6PC3 GABBR2 GABRD GALR3 GBA2 GCAT GFAP GGA1 GHDC GJC1 GLIPR2 GNB1 GNE GOSR2 GPATCH8 GPR153 GPR157 GPR52 GRAMD4 GRAP2 GRHPR GRN GTPBP1 GTSE1 H6PD HCRT HDAC5 HDHD5 HEMGN HES2 HES3 HES4 HES5 HEXIM1 HEXIM2 HIGD1B HINT2 HRCT1 HRG HROB HSD17B1 HSPB9 HTR3C ICMT IFI35 IGF2BP2 IGFBPL1 IL17RA INTS11 IQSEC3 ISG15 ITFG2 ITGA2B ITGB3 KANSL1 KAT2A KAZN KCNAB2 KCNH4 KCNJ4 KDELR3 KDM5A KIAA0040 KIAA0930 KIF18B KLHL17 KLHL20 KLHL21 KLHL24 KLHL6 KNG1 L3MBTL2 LAMP3 LGALS1 LGALS2 LIPH LPP LRRC38 LRRC47 LRTM2 LSM12 LYZL6 MAFF MAGEF1 MAP3K13 MAP3K14 MAP6D1 MAPT MASP1 MCAT MCCC1 MCF2L2 MCHR1 MEGF6 MEI1 MEIOC MELK MEOX1 MGAT3 MIB2 MICAL3 MICALL1 MIEF1 MLX MMEL1 MORN1 MPP2 MPP3 MPPED1 MRPL20 MRPS14 MRTFA MSMP MXRA8 MYL4 NADK NAGA NAGLU NAGS NANS NBR1 NCBP1 NDUFA6 NFAM1 NINJ2 NKIRAS2 NMT1 NOC2L NOL12 NOL9 NPHP4 NPR2 NPTXR NRIP2 NSF NUP50 ODAD4 OR2S2 PACSIN2 PANK4 PAPPA2 PARK7 PARL PARP11 PARVB PARVG PAX5 PDGFB PDPN PDXP PERM1 PEX10 PEX26 PHETA2 PHF13 PHF21B PHF24 PHF5A PICK1 PIGO PLA2G6 PLCD3 PLCH2 PLEKHG5 PLEKHH3 PLEKHM1 PLEKHM2 PMM1 POLDIP3 POLR1E POLR2F POLR2H POLR3H PPARA PPY PRDM16 PRDM2 PRDX6 PRKCZ PRMT8 PRR5 PRXL2B PSMC3IP PSMD2 PSME3 PUSL1 PYY RAB5C RABGAP1L RAD51AP1 RAD52 RAMP2 RANGAP1 RBX1 RC3H1 RDM1 RECK RER1 RERE RETREG3 RFC4 RGP1 RHNO1 RIBC2 RND2 RNF207 RNF223 RNF38 RPL22 RPL27 RPL3 RPRML RPS19BP1 RTL6 RTP1 RTP2 RTP4 RUNDC1 RUNDC3A RUSC2 SACK1F SAMD11 SAMM50 SCNN1D SCUBE1 SDF4 SENP2 SEPTIN3 SERHL2 SERPINC1 SGSM3 SH3BP1 SHB SHISA8 SHISAL1 SIRAL2 SIT1 SKI SLC16A8 SLC25A17 SLC25A34 SLC25A39 SLC25A51 SLC35E2B SLC45A1 SLC4A1 SLC6A12 SLC6A13 SMC1B SMDT1 SMIM1 SNU13 SOST SOX10 SPAAR SPAG8 SPATA31F3 SPEN SPPL2C SPSB1 SREBF2 SST SSU72 ST13 ST6GAL1 STAT3 STAT5A STAT5B STOML2 SULT4A1 SUN2 SYNGR1 TAB1 TAS1R1 TAS1R3 TBC1D2 TBC1D22A TBCCD1 TCF20 TDRD7 TEAD4 TEF TESK1 TEX50 TEX52 THAP3 THPO TIGAR TLE1 TLN1 TMEM101 TMEM106A TMEM184B TMEM240 TMEM278 TMEM41A TMEM51 TMEM52 TMEM82 TMEM8B TMOD1 TMUB2 TNFRSF13C TNFRSF18 TNFRSF25 TNFRSF4 TNFRSF9 TNN TNR TNRC6B TOB2 TOMM22 TOMM5 TP73 TPM2 TPRG1L TRA2B TRIM14 TRIOBP TRMO TRMT10B TRMU TSPAN11 TSPAN9 TSPO TSTD2 TTC34 TTC38 TTLL1 TTLL10 TTLL12 TUBA8 TUBG1 TUBG2 TULP3 UBE2J2 UBTF UNC13B UPK3A VAT1 VCP VPS25 VPS8 VWA1 VWA5B2 WASHC1 WBP2NL WNK1 WNK4 WNT3 WNT5B WNT7B WNT9B WRAP73 XPA XPNPEP3 XRCC6 YEATS2 ZBTB17 ZBTB37 ZBTB48 ZBTB5 ZC3H7B ZCCHC7 ZNF385C
Column: 12864_2022_8384_MOESM5_ESM.xlsx-Genes_identified-Unnamed_11
Caption: approximate length size of 14 Mb, including 146 SNPs and 229 genes (Additional file **5**)  Additional file 5: Table S1. Genes found in Brahman’s runs homozygosity islands and the processes that are involved

Genes (26): APOBEC4 ARPC5 CACNA1E COLGALT2 DHX9 EDEM3 GLUL LAMC1 LAMC2 NCF2 NIBAN1 NMNAT2 NPL RGL1 RGS16 RGS8 RGSL1 RNASEL RNF2 SHCBP1L SMG7 SWT1 TEDDM1 TRMT1L TSEN15 ZNF648
Column: 12864_2022_8384_MOESM6_ESM.xlsx-Genes_identified-Unnamed_11
Caption: The longest ROH island was found on BTA1**6**  Additional file 6: Table S2. Genes found in AngusxSimmental crossbreed’s runs homozygosity islands and the processes that are involved

Genes (5): KIZ NKX2-2 NKX2-4 PAX1 XRN2
Column: 12864_2022_8384_MOESM11_ESM.xlsx-Genes_identified-Unnamed_11
Caption: Table S4, Additional file 9: Table S5, Additional file 10: Table S6, Additional file **11**  Additional file 11: Table S7. Genes found in Angus’ heterozygous-enriched regions and the processes that are involved

Genes (36): AFF1 ARHGAP24 BOD1L1 C1QTNF7 CPEB2 CRMP1 CYTL1 DMP1 DRD5 DSPP EVC EVC2 HS3ST1 HSD17B11 HSD17B13 JAKMIP1 KLHL8 LYAR MAPK10 MSX1 NKX3-2 NSG1 NUDT9 OTOP1 PPP2R2C PTPN13 RAB28 SLC2A9 SPARCL1 STK32B STX18 TMEM128 WDR1 WFS1 ZBTB49 ZNF518B
Column: 12864_2022_8384_MOESM10_ESM.xlsx-Genes_identified-Unnamed_11
Caption: Table S3, Additional file 8: Table S4, Additional file 9: Table S5, Additional file **10**  Additional file 10: Table S6. Genes found in Jersey’s runs of homozygosity islands and the processes that are involved

Genes (90): ADAMTS1 ADAMTS12 ADAMTS5 AGXT2 AMACR APP ATP5PO BACH1 BRIX1 C1QTNF3 C21orf140 CAPSL CBX3 CCT8 CFAP298 CLDN17 CLDN8 CPLANE1 CRYZL1 CYYR1 DNAJC21 DNAJC28 DONSON DROSHA EGFLAM EVA1C GART GDNF GOLPH3 GRIK1 H4C13 H4C16 HEMK2 HUNK IFNAR1 IFNAR2 IFNGR2 IL10RB IL7R ITSN1 KCNE1 KCNE2 KRTAP11-1 KRTAP13-1 KRTAP15-1 KRTAP24-1 KRTAP27-1 KRTAP7-1 KRTAP8-1 LMBRD2 LTN1 MAP3K7CL MIS18A MRAP MRPS6 MTMR12 NADK2 NIPBL NPR3 NUP155 OLIG1 OLIG2 PAXBP1 PDZD2 PRLR RAD1 RAI14 RANBP3L RCAN1 RWDD2B RXFP3 SCAF4 SKP2 SLC1A3 SLC45A2 SMIM11 SOD1 SON SPEF2 SUB1 SYNJ1 TARS1 TIAM1 TMEM50B TTC23L UGT3A2 URB1 USP16 WDR70 ZFR
Column: 12864_2022_8384_MOESM15_ESM.xlsx-Genes_identified-Unnamed_11
Caption: Table S8, Additional file 13: Table S9, Additional file 14: Table S10, Additional file **15**  Additional file 15: Table S11. Genes found in Senepol’s runs of homozygosity islands and the processes that are involved

Genes (100): ACAD10 ADGRL3 ADPRH ALG10 AMFR AMN1 APOL3 ARHGAP31 ATXN2 B4GALT4 BAZ2B BBS2 BICD1 BRAP C1QTNF6 CACNG2 CAPRIN2 CARD10 CD302 CD80 CES1 CES5A CFAP91 CIMIP4 COX17 CSF2RB CUX2 CYTH4 DENND5B DNM1L EIF3D ELFN2 ETFBKMT FGD4 FOXRED2 FSTL1 GNAO1 GPBP1 GPR156 GSK3B GTF2E1 HGD HMGXB4 HMOX1 IFT27 IGSF11 IL2RB IPO8 ISX ITGB6 KCTD17 KHDRBS2 LPCAT2 LRRC58 LY75 MARCHF7 MB MCM5 MFNG MMP2 MPST MT1A MT1E MT2A MT3 MT4 MYH9 NCF4 NDUFB4 NR1I2 NUDT21 NUP93 OGFOD1 PKP2 PLA2R1 POGLUT1 POPDC2 PVALB RABL3 RAC2 RASD2 RBFOX2 RESF1 SH2B3 SINHCAF SLC12A3 SLC6A2 SSTR3 SYT10 TANC1 TIMMDC1 TMEM39A TMPRSS6 TOM1 TST TXN2 UPK1B USP18 WDSUB1 YARS2
Column: 12864_2022_8384_MOESM9_ESM.xlsx-Genes_identified-Unnamed_11
Caption: (43.23%) was found on BTA1 in NEL50. This region harbors 28 genes (Additional file **9**)  Additional file 9: Table S5. Genes found in Nellore 50 K’s heterozygous-enriched regions and the processes that are involved

Genes (376): A2M A2ML1 A4GALT AADACL3 ABCA10 ABCA5 ABCA6 ABCA9 ABL2 ACBD6 ACO2 ACRBP ADSL AICDA AKAP3 AMZ2 ANGPTL1 ANKRD45 ANO2 APOBEC1 APOBEC3H APOH APOLD1 ARFGAP3 ARHGDIB ARSG ART4 ASTN1 ATF4 ATF7IP ATN1 AVPR1A AXDND1 AXIN2 BCL2L14 BEST3 BORA BORCS5 BRINP2 C1R C1RL C1S C3AR1 CACNA1E CACNA1I CACNG1 CACNG4 CACNG5 CACYBP CAND1 CBX6 CBX7 CBY1 CCDC134 CCND2 CCT2 CD163 CD163L1 CD27 CD4 CD69 CD9 CDCA3 CDKN1B CENPL CENPM CEP112 CEP350 CHADL CHD4 CLEC12A CLEC12B CLEC1A CLEC1B CLEC2A CLEC4A CLEC4D CLEC4E CLEC6A CLEC7A CLEC9A CLSTN3 CNOT2 COMMD6 COP1 COPS7A CPM CPNE8 CPSF6 CRACR2A CREBL2 CSDC2 CYB5R3 DACH1 DARS2 DDX47 DERA DESI1 DHX9 DIS3 DMC1 DNAJB7 DNAL4 DPPA3 DUSP16 DYRK2 DYRK4 EFCAB6 EMG1 EMP1 ENO2 ENTHD1 EP300 EPS8 ERP27 ETV6 FAM163A FAM20A FAM20B FAM227A FAM234B FGF23 FGF6 FOXJ2 FRS2 GABARAPL1 GALNT8 GAPDH GLUL GNA13 GNB3 GNS GPR162 GPR19 GPR52 GPRC5A GPRC5D GRAP2 GRIN2B GRIP1 GSG1 GTPBP1 GUCY2C H2AJ HEBP1 HELB HELZ HMGA2 IFFO1 IFNG IL22 IL26 ING4 IRAK3 KCNA1 KCNA5 KCNA6 KCNJ16 KCNJ2 KCNMB4 KIAA0040 KIAA1614 KLF12 KLF5 KLHL20 KLRB1 KLRC1 KLRC2 KLRD1 KLRF1 KLRF2 KLRG1 KLRK1 L3MBTL2 LAG3 LAMC1 LAMC2 LEMD3 LHX4 LLPH LMO3 LMO7 LPAR5 LPCAT3 LRIG3 LRP6 LRRC10 LRRC23 LRRC3B LTBR LYZ M6PR MAGOHB MANSC1 MAP2K6 MCAT MCHR1 MDM2 MEI1 MFAP5 MGAT3 MGP MGST1 MIEF1 MLF2 MON2 MPPED1 MR1 MRPL51 MRPS14 MRTFA MSRB3 MYRFL MZT1 NAGA NANOG NAT1 NCAPD2 NDUFA6 NDUFA9 NECAP1 NFAM1 NGLY1 NKIRAS1 NMNAT2 NOP2 NPHS2 NPL NPTXR NR1D2 NTF3 NUP107 OLR1 OXSM P3H3 PACSIN2 PAPPA2 PARP11 PDE6H PDGFB PEX5 PHB2 PHC1 PHETA2 PHF5A PIANP PIBF1 PLBD1 PLEKHG6 PMM1 POLDIP3 POLR3H PPM1H PRDX6 PRKAR1A PRKCA PRMT8 PTMS PTPN6 PTPRB PTPRO PTPRR QSOX1 RAB3IP RABGAP1L RAD51AP1 RALGPS2 RANGAP1 RAP1B RARB RASAL2 RASSF3 RBP5 RBX1 RC3H1 RERG RGS16 RGS8 RGS9 RGSL1 RIMKLB RNASEL RPL15 RPL3 RPS19BP1 RXYLT1 SACK1F SAXO6 SCNN1A SCUBE1 SEC16B SEPTIN3 SERHL2 SERPINC1 SGSM3 SHCBP1L SHISA8 SLC15A5 SLC16A6 SLC16A7 SLC25A17 SLC2A3 SLC35E3 SMCO3 SMDT1 SMIM10L1 SNU13 SOAT1 SPSB2 SREBF2 SRGAP1 ST13 STRAP STX6 STYK1 SUN2 SYNGR1 TAB1 TAFA2 TAPBPL TAS2R10 TAS2R42 TAS2R46 TAS2R7 TAS2R8 TBC1D30 TBC1D4 TBK1 TCF20 TDRD5 TEDDM1 TEF TEX35 TEX50 THRB TIGAR TMBIM4 TMEM52B TNFRSF13C TNFRSF1A TNN TNR TNRC6B TOB2 TOMM22 TOP2B TOR1AIP1 TOR1AIP2 TOR3A TPI1 TSPAN11 TSPAN9 TSPO TTLL1 TTLL12 UBE2E1 UBE2E2 UCHL3 USP15 USP5 VAMP1 VWF WBP11 WBP2NL WIF1 WIPI1 XPNPEP3 XPOT XPR1 XRCC6 YBX3 YEATS4 ZBTB37 ZC3H7B ZNF384 ZNF648
Column: 12864_2022_8384_MOESM8_ESM.xlsx-Genes_identified-Unnamed_11
Caption: region harbors 114 genes, where 71 of these are protein coding genes (Additional file **8**)  Additional file 8: Table S4. Genes found in Montana’s heterozygous-enriched regions and the processes that are involved

Paper: PMC8925140
